Source: Rummagene, which extracts columns of genes from supplementary tables. Genes are given as human symbols even where the study used another organism, and not in the table's order.

Genes (73): ALCAM, ANPEP, AXL, AZU1, CASP3, CCL15, CCL16, CCL2, CCL22, CCL24, CD163, CD93, CDH5, CHI3L1, CHIT1, CNTN1, COL1A1, CPA1, CPB1, CSTB, CTSD, CTSZ, CXCL16, DLK1, EGFR, EPHB4, FABP4, FAS, GDF15, GRN, HSPG2, ICAM2, IGFBP1, IGFBP7, IL17RA, IL1R1, IL1R2, IL6R, ITGB2, KLK6, LGALS3, LGALS4, LTBR, MB, MEPE, MMP2, MMP3, MMP9, MPO, PCSK9, PECAM1, PGLYRP1, PI3, PLAUR, PON3, PRTN3, RARRES2, RETN, SCGB3A2, SELE, SELP, SFTPD, SPON1, SPP1, TFF3, TFPI, TIMP4, TNFRSF10C, TNFRSF11B, TNFRSF14, TNFRSF1A, TNFSF13B, TREML2
Column: 41598_2022_6698_MOESM1_ESM.docx-1-Biomarker
Caption: described in detail previously. Exact inclusion and exclusion criteria are presented in Supplemental Fig. **S1**  Supplementary Information

Paper: PMC8857321
